Paper: PMC5603535
Source: Rummagene, which extracts columns of genes from supplementary tables. Genes are given as human symbols even where the study used another organism, and not in the table's order.

Column: 41467_2017_680_MOESM2_ESM.xlsx-Sheet1-Unnamed_4
Caption: interacting pair as training data and outputted the list of top predictions (Supplementary Datas **1**)  Supplementary Data 1
Genes (49): ADORA2A ADRA1A ADRA1B ADRA1D ADRA2A ADRA2B ADRA2C ADRB1 CALY CES1 CHRM1 CHRM3 CHRM4 CHRM5 CHRNA1 CHRNB4 CXCR1 DRD3 DRD4 GABRA1 GABRA3 GABRA4 GABRB1 GABRB2 GABRB3 GABRD GABRG1 GABRG2 GABRG3 GABRR1 GABRR2 GLRA2 GNG2 HRH2 HTR1A HTR1B HTR1D HTR2A HTR2B HTR7 KCNJ11 PIK3R1 PTGER1 PTGER3 PTGS1 PTGS2 SLC6A1 SLC6A3 SLC9A1

Column: 41467_2017_680_MOESM3_ESM.xlsx-Sheet1-Unnamed_2
Caption: pair as training data and outputted the list of top predictions (Supplementary Datas 1, **2**)  Supplementary Data 2
Genes (419): ABAT ABCC8 ABL1 ABL2 ACE ACE2 ACHE ADA ADH1A ADH1C ADORA1 ADORA2A ADORA2B ADRA1A ADRA1B ADRA1D ADRA2A ADRA2B ADRA2C ADRB1 ADRB2 ADRB3 AGTR1 AHR AKR1B1 AKR1C3 AKT1 ALDH1A1 ALDH2 ALOX5 ALPG AMY2A ANPEP ANXA1 AOC1 AOC3 AQP1 AR ASIC1 ASIC2 ATIC ATP1A1 ATP6V1A AVPR1A AVPR2 BCHE BCL2 BRAF CA12 CA2 CA3 CA4 CA6 CA8 CA9 CACNA1A CACNA1B CACNA1C CACNA1D CACNA1F CACNA1G CACNA1H CACNA1S CACNB2 CACNB3 CACNB4 CALM1 CALY CASP1 CASP3 CASR CCL2 CCND1 CD55 CDH5 CES1 CFTR CHRM1 CHRM2 CHRM3 CHRM4 CHRM5 CHRNA1 CHRNA2 CHRNA3 CHRNA4 CHRNA5 CHRNA7 CHRNB1 CHRNB2 CHRNB4 CHRND CHRNE CHRNG CHUK CMPK1 CNR1 CNR2 COMT CREB1 CSF1R CUBN CXCR1 CYCS CYP11A1 CYP11B1 CYP17A1 CYP19A1 DBH DCK DDR1 DHFR DLD DNMT1 DPP4 DRD1 DRD2 DRD3 DRD4 DRD5 EDNRA EDNRB EGF EGFR ELN ENPP1 EPHA2 ESR1 ESR2 ESRRA ESRRG F10 F2 FASN FDPS FDX1 FGA FGB FGF2 FGFR2 FGG FKBP1A FLT1 FLT3 FLT4 FYN GAA GABBR1 GABBR2 GABRA1 GABRA3 GABRA4 GABRB1 GABRB2 GABRB3 GABRD GABRG1 GABRG2 GABRG3 GABRR1 GABRR2 GART GJA1 GLO1 GLRA2 GLRB GLUD1 GNG2 GNRHR GRIA1 GRIA2 GRIA3 GRIK1 GRIK2 GRIN1 GRIN2B GRIN2C GRIN2D GRIN3A GRIN3B GRM1 GRM2 GRM3 GRM5 GSK3B GSTA2 GSTP1 HBA1 HDAC2 HDAC9 HMGCR HPRT1 HRH2 HRH4 HSP90AA1 HSP90B1 HTR1A HTR1B HTR1D HTR1F HTR2A HTR2B HTR2C HTR3A HTR4 HTR6 HTR7 IFNG IKBKB IL1B IMPA1 IMPA2 IMPDH2 ITGAL ITGB2 JUN KCNA1 KCND2 KCND3 KCNE1 KCNH2 KCNJ1 KCNJ11 KCNJ12 KCNJ3 KCNJ6 KCNK1 KCNK3 KCNK9 KCNMA1 KCNMB1 KCNN2 KCNN4 KCNQ1 KCNQ2 KCNQ3 KDR KIT KRT7 LCK LHCGR LIPF LRAT MAOA MAOB MAP1A MAP2 MAPK1 MAPK3 MGAM MMAA MMAB MMP20 MMUT MPO MT-ND1 MTNR1A MTNR1B MTOR MTR MTRR NEU1 NFKB1 NISCH NOS2 NOS3 NPPB NPR1 NQO2 NR0B1 NR1I2 NR3C1 NR3C2 NT5C2 NT5E NTRK1 NTRK2 NTSR2 OPRD1 OPRK1 OPRM1 P2RY12 PANX1 PDE10A PDE1A PDE4A PDE4B PDE4D PDE5A PDE6G PDE6H PDGFRA PDGFRB PDPK1 PGD PGR PIK3R1 PIK3R2 PIK3R3 PLA2G2A PLAT PLAU PLG PNLIP PNP POLA1 POLA2 POLE POLE2 POLE3 POLE4 POMC PON1 PPARA PPARD PPARG PRKAB1 PRLR PRNP PSMB1 PSMB2 PSMB5 PTGER1 PTGER2 PTGER3 PTGFR PTGIR PTGS1 PTGS2 PTK2B PTPN4 PTPRE PTPRS RAF1 RARA RARB RARG RBP1 RBP3 RDH5 REN RET RHO RLBP1 RRM1 RRM2 RRM2B RXRA RXRB RXRG RYR1 S100A1 S100A12 S100A13 S100A2 S100A4 S100B SCN10A SCN1B SCN2A SCN3A SCN3B SCN4A SCN4B SCN5A SCNN1A SCNN1B SCNN1D SCNN1G SERPINE1 SI SIGMAR1 SLC12A1 SLC12A2 SLC12A3 SLC12A4 SLC18A2 SLC22A11 SLC22A6 SLC29A1 SLC6A1 SLC6A2 SLC6A3 SLC6A4 SLC7A11 SLC9A1 SMO SMPD1 SRC STAT5B STMN4 TACR1 TLR7 TLR8 TLR9 TNF TNFSF11 TNNC1 TNNC2 TOP1 TOP2A TOP2B TPO TSPO TUBA1A TUBA4A TUBB TUBB1 TUBB3 TUBB4B TXNRD1 TYMS TYR UGCG VCAM1 VDR VEGFA XDH YES1
